Paper: PMC8503644
Source: Rummagene, which extracts columns of genes from supplementary tables. Genes are given as human symbols even where the study used another organism, and not in the table's order.

Column: DataSheet_1.doc-1-ABCB1
Caption: 332 patients with the MA regimen were included in the last predicted nomogram ( **Supplementary Figure S1**)  Click here for additional data file
Genes (53): CDK4, DHFR, ERBB4, STAT5B, XPC, TRAF5, AURKB, CXCR4, CRLF2, CEP57, TGFBR2, PIK3CA, FCGR2B, MSH3, CD274, AKT2, BCL2L11, JARID2, TOP1, NCSTN, CDKN2C, FGFR4, BCL11B, BCORL1, SUFU, CBL, SMO, NOTCH2, POT1, EGFR, RICTOR, PTPN11, SMAD2, DNMT3A, MET, BRD4, MAP3K1, LYST, FANCG, ARID1A, UGT1A1, PDCD1, HDAC4, RAF1, KMT2B, P2RY8, SDHB, INPP4B, FOXO1, GSTT1, ETV6, IDH2, KMT2A

Column: DataSheet_1.doc-1-CEBPA
Caption: 332 patients with the MA regimen were included in the last predicted nomogram ( **Supplementary Figure S1**)  Click here for additional data file
Genes (51): MSH2, GNA13, AURKA, MECOM, CALR, SMC3, SBDS, FANCF, RET, RAD51, NOTCH1, TRAF3, STXBP2, EED, PTEN, LYN, ARHGAP26, TET2, CUX1, U2AF1, MEN1, NUP98, ETS1, ERBB3, CDK12, EWSR1, IDH1, CREBBP, BCL10, BCR, STAT5A, TNFRSF17, IL7R, XIAP, PHOX2B, PC, KMT2A, CDKN2B, CD22, GSTM1, SH2D1A, FLT4, PMS2, FGFR3, JAK3, BCOR, NBN, HDAC2, DNM2, BRCA2, MAP2K4

Column: DataSheet_1.doc-1-GRIN2A
Caption: 332 patients with the MA regimen were included in the last predicted nomogram ( **Supplementary Figure S1**)  Click here for additional data file
Genes (51): NKX2-1, RELN, ID3, ATRX, CCT6B, CDKN2A, DICER1, TNFRSF14, HDAC1, IKZF3, ETV5, JAK2, PTCH1, PHF6, ARID5B, AKT1, LMO1, TRAF2, MAP2K2, AR, FANCE, CDH1, RUNX1T1, TUBB3, BCL7A, BRCA1, FLT3, MEF2B, HNF1B, RAD50, GATA3, ECT2L, BARD1, SMC1A, WT1, NTRK1, KIT, SGK1, ERBB2, PMS1, MRE11, STX11, CTNNB1, NTRK3, STAT3, PBRM1, BUB1B, TEK, FGFR2, MYD88, ERG

Column: DataSheet_1.doc-1-MYCN
Caption: 332 patients with the MA regimen were included in the last predicted nomogram ( **Supplementary Figure S1**)  Click here for additional data file
Genes (54): PDK1, CDKN1C, BRAF, TNFRSF11A, PRKAR1A, KDR, MYC, CDC73, ERCC5, HRAS, CKS1B, BTLA, TPMT, TTF1, TCL1A, FANCD2, NRG1, APC, MAP2K1, SETBP1, ALDH2, NT5C2, ZRSR2, JAK1, STMN1, GSTP1, CTLA4, DDR2, PIM1, FGFR1, AIP, ATR, EBF1, STAG2, RUNX1, PAX5, IKZF2, BCL6, EPHA3, RECQL4, NSD2, RAD21, SMARCB1, ETV4, GATA2, CYP2A6, CCNE1, BAP1, MED12, NFKBIA, FLT1, LEF1, SF3B1, MPL

Column: DataSheet_1.doc-1-SETD2
Caption: 332 patients with the MA regimen were included in the last predicted nomogram ( **Supplementary Figure S1**)  Click here for additional data file
Genes (53): TP63, MLH1, PTPRO, IRF8, TSHR, AP3B1, ADH1B, EPCAM, PALB2, RRM1, PIK3R2, HNF1A, IKZF1, FANCC, MUTYH, MALT1, B2M, FBXO11, BMPR1A, VHL, CYP19A1, ETV1, NSD1, CDA, KDM5A, ERCC4, CCND3, HBB, ATM, GNAS, CDKN1B, TNFAIP3, TCF3, KRAS, NQO1, ACTB, PDGFRB, MDM4, RB1, PRF1, ZAP70, SRSF2, FLCN, DUSP2, SERP2, GATA1, STK11, CIITA, BTK, DAXX, BCL2L2, CTCF, SMARCA4

Column: DataSheet_1.doc-1-ABCC2
Caption: 332 patients with the MA regimen were included in the last predicted nomogram ( **Supplementary Figure S1**)  Click here for additional data file
Genes (52): ERCC1, PTPN6, CDK8, CHEK2, IKBKE, FIP1L1, CYP2D6, RPTOR, TP53, CD70, CCND2, GNAQ, FAT1, ALK, IRF1, CSF3R, BLM, AXL, MYCL, DPYD, ABL2, TLE4, HGF, TSC2, NRAS, CDK10, FANCA, ERCC3, MAFB, PDGFRA, GADD45B, KMT2D, PAK3, KDM2B, YAP1, MDM2, HBA2, MITF, PRDM1, BCL2L1, STIL, RASGEF1A, PIK3R1, EP300, SDHD, ASXL1, NF2, BTG2, SRC, MTOR, VEGFA, TBL1XR1

Column: DataSheet_1.doc-1-ABL1
Caption: 332 patients with the MA regimen were included in the last predicted nomogram ( **Supplementary Figure S1**)  Click here for additional data file
Genes (51): NF1, TOP2A, PPP2R1A, IGF1R, HDAC7, NPM1, BIRC3, PAG1, KMT2C, BCL2, TSC1, SMAD4, EGR1, XPO1, GNA11, CHEK1, STAT6, FH, FOXO3, CD58, CSF1R, PIK3CD, AXIN1, MCL1, DOT1L, RARA, TLE1, ARID2, MGMT, SDHC, ERCC2, MAF, EZH2, AKT3, ROS1, UNC13D, CCND1, CDK6, PTPN2, INPP5D, SUZ12, CYLD, PDCD1LG2, MSH6, FANCL, SOX2, HBA1, BRIP1, JUN, MTHFR, ENOSF1
